Paper: PMC11612299
Source: Rummagene, which extracts columns of genes from supplementary tables. Genes are given as human symbols even where the study used another organism, and not in the table's order.

Column: 41598_2024_Article_81844.nxml-Table_1-Gene
Genes (7): TLR2, PRDX6, GCH1, PIK3CG, GAPDH, CYBB, PTGS1
